Paper: PMC5839759
Source: Rummagene, which extracts columns of genes from supplementary tables. Genes are given as human symbols even where the study used another organism, and not in the table's order.

Column: JEM_20171435.nxml--Antibody_pair
Caption: some modifications for the analysis of primary mouse TAMs. In brief, the capture antibodies (**Table 2**)  List of capture and detection antibody pairs used for single-cell secretion profilingTNF-αCCL17IL-12p40IL-10MMP9IL-6IGF-ICCL2CCL8Chi3l3CCL3CXCL1IFN-γCCL22CCK5
Genes (10): CCL3, IL10, MMP9, CCL22, CCL17, IL6, IGF1, CCL8, CXCL1, CCL2
